Paper: PMC10143884
Source: Rummagene, which extracts columns of genes from supplementary tables. Genes are given as human symbols even where the study used another organism, and not in the table's order.

Column: pharmaceutics-15-01263.nxml--Formulation
Caption: the mechanism of the drug release, which was observed to follow the Higuchi model (**Table 2**)  In vitro drug-release kinetic study for metronidazoleFormulationF5F6F7F8
Genes (6): ATP5PF F2 F3 F5 F7 F8
